Source: Rummagene, which extracts columns of genes from supplementary tables. Genes are given as human symbols even where the study used another organism, and not in the table's order.

Genes (6): ITGAE, SELE, CD163, CD8A, PECAM1, CD4
Column: v1.xml-Table_2-Antibodies

Paper: PMC5902645
